Paper: PMC8110583 (part 7 of 7)
Source: Rummagene, which extracts columns of genes from supplementary tables. Genes are given as human symbols even where the study used another organism, and not in the table's order.

Column: 41467_2021_22648_MOESM9_ESM.xlsx-MDM2vsIgG_T47D-PreyGene
Caption: interaction partners of the four bait proteins in the four cell lines (Supplementary Data **7**)  Supplementary Data 7
Genes (294): ABCF1, ACTB, ACTBL2, ACTN4, ALYREF, ARGLU1, ARID3B, ATAD3A, ATP5F1A, ATP5F1B, ATP5PO, ATXN2L, BCLAF1, C1orf35, CAPRIN1, CAPZA1, CAPZA2, CAPZB, CFL1, CGNL1, CHD2, CKAP4, CKB, COL11A1, CRMP1, CSPG4, CT45A6, DBN1, DCX, DDX1, DDX17, DDX41, DDX5, DDX56, DDX6, DECR1, DHX15, DHX30, DHX9, DPYSL2, EEF1A1, EFHD1, EFHD2, EIF2S2, EIF4A1, ELAVL1, ENO1, EPB41, EPB41L3, EPB41L5, ERH, EWSR1, FAM120A, FAM133A, FARP1, FAU, FLII, FLNA, FRG1, FTSJ3, FUBP3, FUS, FXR1, FXR2, G3BP1, G3BP2, GAP43, GAPDH, GJA1, GNL3, GSTP1, H1-0, H1-10, H1-3, H1-5, H2AZ2, H2BC21, H3-3A, H4C1, HADHA, HMGA2, HNRNPA0, HNRNPA1, HNRNPA2B1, HNRNPA3, HNRNPC, HNRNPD, HNRNPDL, HNRNPH1, HNRNPH3, HNRNPK, HNRNPL, HNRNPM, HNRNPU, HNRNPUL1, HNRNPUL2, HSP90AB1, HSP90B1, HSPA1B, HSPA5, HSPA8, HSPA9, HSPB1, HSPD1, IGF2BP1, IGF2BP2, IGF2BP3, ILF2, ILF3, INA, KHDRBS1, LARP1, LMNA, LMNB1, LRRC59, LRRFIP2, LUC7L2, LUC7L3, LUZP1, MACROH2A1, MAP1B, MAP2, MATR3, MDM2, MGP, MOV10, MPRIP, MVP, MYH10, MYH14, MYH9, MYL12B, MYL6, MYL6B, MYO18A, MYO1C, MYO1D, NAP1L1, NEFL, NEFM, NES, NKAP, NKAPD1, NONO, NOP16, NPM1, NUCLEOLIN, NUFIP2, P4HB, PABPC1, PABPC4, PARP1, PAWR, PCBP2, PFN1, PGAM5, PGK1, PHF6, PHLDB1, PKM, PLCB2, PLCD3, POLDIP3, PPIA, PPP1CA, PPP1R12A, PRDX1, PRP4K, PRPH, PRRC2C, PRSS1, PSPC1, PTBP1, RBM14, RBM39, RBMX, RP9, RPL10, RPL10A, RPL11, RPL12, RPL13, RPL14, RPL15, RPL17, RPL18, RPL18A, RPL19, RPL22, RPL23, RPL23A, RPL24, RPL26, RPL27, RPL27A, RPL3, RPL31, RPL34, RPL35, RPL38, RPL4, RPL5, RPL6, RPL7, RPL7A, RPL8, RPL9, RPLP0, RPLP2, RPS10, RPS11, RPS13, RPS14, RPS15, RPS15A, RPS16, RPS17, RPS18, RPS19, RPS2, RPS20, RPS23, RPS24, RPS25, RPS26, RPS27, RPS28, RPS3, RPS3A, RPS4X, RPS5, RPS6, RPS7, RPS8, RPS9, RPSA, RRBP1, RTCB, SAFB, SATB1, SERPINH1, SF3B3, SFPQ, SLC25A3, SLC25A6, SLX9, SON, SPECC1L, SPTAN1, SPTBN1, SRP14, SRRM1, SRRM2, SRSF1, SRSF3, SRSF9, SSH1, SSRP1, SUPT16H, SVIL, SYNCRIP, TAF15, TAF2, TCOF1, TFAM, TFG, THRAP3, TJP1, TMOD3, TMPO, TOP1, TOP2A, TOP2B, TPM1, TRPS1, TSLIG3A, TSR1, TUBA1C, TUBB, TUBB3, TUBB4A, TUFM, UACA, UBAP2L, UBTF, UCHL1, UPF1, VRK1, XRCC6, YBX1, YWHAQ, YWHAZ, ZCCHC17, ZNF593

Column: 41467_2021_22648_MOESM9_ESM.xlsx-PTENvsIgG_A375-PreyGene
Caption: interaction partners of the four bait proteins in the four cell lines (Supplementary Data **7**)  Supplementary Data 7
Genes (535): ABCF1, ACAT1, ACIN1, ACSL3, ACTA1, ACTB, ACTBL2, ACTN1, ACTN3, ACTN4, ACTR3, ADAR, AGR2, AHNAK, AKAP8, ALDH18A1, ALDH1A3, ALDOA, ALDOC, ALYREF, AMOTL2, ANXA1, ANXA2, AP2A1, ARGLU1, ATAD3A, ATAD3B, ATIC, ATP1A1, ATP5F1A, ATP5F1B, ATP5F1C, ATP5PO, ATXN2, ATXN2L, BANF1, BCLAF1, BRIX1, C1QBP, C1orf35, CALR, CALU, CAP1, CAPRIN1, CAPZA1, CAPZB, CASC3, CBX3, CBX5, CCT2, CCT4, CCT5, CCT6A, CDC37, CDC5L, CFL1, CGN, CGNL1, CHAF1B, CHD1, CHD4, CHD7, CHERP, CHLSN, CKAP4, CLIC1, CLTC, CNOT12, COL11A1, CRIP2, CRYAB, CRYBG1, CSPG4, CT45A6, CTBP2, CTNNA1, CTNNB1, CTNND1, CTTN, CUX1, DAZAP1, DBN1, DCX, DDX1, DDX17, DDX21, DDX28, DDX3Y, DDX41, DDX5, DDX56, DDX6, DECR1, DHX15, DHX30, DHX9, DIMT1, DNAJB11, DNAJC9, DPYSL2, DPYSL3, DSG2, DYNLL1, EBNA1BP2, EDC4, EEF1A1, EEF1D, EEF1G, EEF2, EFHD1, EFHD2, EFTUD2, EIF2S1, EIF2S2, EIF2S3, EIF4A1, EIF4A3, EIF4G1, EIF6, ELAVL1, ELOA, EMD, ENO1, EPB41, EPB41L3, EPB41L5, ERH, EWSR1, FAM120A, FARP1, FASN, FAU, FEN1, FLII, FLNA, FMR1, FTSJ3, FUBP1, FUBP3, FUS, FXR1, FXR2, G3BP1, G3BP2, GANAB, GAP43, GAPDH, GATA3, GATAD2B, GJA1, GNL3, GRHL2, GRN, GSTP1, GTPBP4, H1-0, H1-10, H1-3, H1-5, H2AC20, H2AZ2, H2BC18, H3-3A, H4C1, HADHA, HADHB, HDAC1, HDAC2, HDGF, HMGA1, HMGA2, HNRNPA0, HNRNPA1, HNRNPA2B1, HNRNPA3, HNRNPAB, HNRNPC, HNRNPD, HNRNPDL, HNRNPF, HNRNPH1, HNRNPH2, HNRNPH3, HNRNPK, HNRNPL, HNRNPM, HNRNPR, HNRNPU, HNRNPUL1, HNRNPUL2, HSD17B10, HSP90AA1, HSP90AB1, HSP90B1, HSPA1B, HSPA4, HSPA5, HSPA8, HSPA9, HSPB1, HSPD1, IDH2, IGF2BP1, IGF2BP2, IGF2BP3, ILF2, ILF3, IMMT, IMPDH2, INA, JUP, KHDRBS1, KHSRP, KIF23, KPNA2, LACTB, LARP1, LDHA, LDHB, LEMD2, LEMD3, LIG3, LIMA1, LMNA, LMNB1, LMNB2, LMO7, LRPPRC, LRRC47, LRRC59, LRRFIP2, LSM12, LSM14B, LUC7L, LUC7L2, LUC7L3, LUZP1, LYAR, MACROH2A1, MACROH2A2, MAGEA4, MAP1B, MAP2, MAP6, MARCKS, MARCKSL1, MATR3, MDC1, MGP, MOV10, MPRIP, MRPL22, MTA1, MTA2, MTAP, MTDH, MVP, MYH10, MYH14, MYH9, MYL12B, MYL6, MYL9, MYO18A, MYO1C, MYO1D, MYO6, NAP1L1, NASP, NAT10, NEFL, NEFM, NES, NFIC, NKAP, NKAPD1, NOL12, NONO, NOP16, NOP2, NOP56, NOP58, NPM1, NSFL1C, NSUN2, NUCLEOLIN, NUDT21, NUFIP2, NUMA1, NVL, P4HB, PA2G4, PABPC1, PABPC4, PABPN1, PAGE5, PARK7, PARP1, PAWR, PCBP2, PCNA, PDIA3, PDIA4, PDIA6, PDLIM7, PFN1, PGAM5, PGK1, PHB2, PHF6, PHGDH, PKM, PLCD3, PLOD3, PLRG1, PNN, POLDIP3, PPIA, PPP1R12A, PPP1R18, PPP1R9B, PRDX1, PRDX6, PRKRA, PRP4K, PRPF19, PRPF8, PRPH, PRRC2A, PRRC2C, PRSS1, PSIP1, PSPC1, PTBP1, PTBP3, PTEN, PUF60, PURB, PYGB, RACGAP1, RAD23B, RAI14, RALY, RARS1, RBBP6, RBM10, RBM14, RBM15, RBM25, RBM39, RBM4, RBM8A, RBMX, RCC2, RCN2, RFC4, RP9, RPL10, RPL10A, RPL11, RPL12, RPL13, RPL13A, RPL14, RPL15, RPL17, RPL18, RPL18A, RPL19, RPL21, RPL22, RPL23, RPL23A, RPL24, RPL26, RPL27, RPL27A, RPL28, RPL3, RPL31, RPL34, RPL35, RPL36, RPL37A, RPL38, RPL4, RPL5, RPL6, RPL7, RPL7A, RPL8, RPL9, RPLP0, RPLP2, RPN1, RPS10, RPS11, RPS12, RPS13, RPS14, RPS15, RPS15A, RPS16, RPS17, RPS18, RPS19, RPS2, RPS20, RPS23, RPS24, RPS25, RPS26, RPS27A, RPS28, RPS3, RPS3A, RPS4X, RPS5, RPS6, RPS7, RPS8, RPS9, RPSA, RRBP1, RSF1, RTCB, RTN4, RTRAF, RUVBL1, S100A13, SACK1H, SAFB, SATB1, SEPTIN2, SERBP1, SERPINH1, SET, SF1, SF3A3, SF3B1, SF3B2, SF3B3, SFPQ, SLC25A6, SMARCA5, SMC3, SND1, SNRNP200, SNRNP70, SNRPA, SNU13, SON, SPATS2, SPECC1L, SPTAN1, SPTBN1, SPTBN2, SRP14, SRRM1, SRRM2, SRSF1, SRSF10, SRSF11, SRSF2, SRSF3, SRSF6, SRSF7, SRSF9, SSH1, SSRP1, STAU1, STAU2, STIP1, STOML2, SUN2, SUPT16H, SVIL, SYNCRIP, SYNPO, TAF15, TAF2, TAGLN2, TCOF1, TFAM, TFE3, TFG, TFRC, THRAP3, TJP1, TLN1, TMA16, TMOD3, TMPO, TNRC6B, TOP1, TOP2A, TOP2B, TPI1, TPM1, TPM4, TPT1, TRA2B, TRIM24, TRIM28, TRPS1, TSLIG3A, TSR1, TUBB, TUBB3, TUBB4A, TUFM, U2SURP, UACA, UBA1, UBAP2L, UBP1, UBTF, UPF1, USP10, VCP, VRK1, XRCC5, XRCC6, YAP1, YBX1, YBX3, YTHDF2, YWHAB, YWHAE, YWHAG, YWHAQ, YWHAZ, ZC3HAV1, ZCCHC17, ZNF593

Column: 41467_2021_22648_MOESM9_ESM.xlsx-PTENvsIgG_G401-PreyGene
Caption: interaction partners of the four bait proteins in the four cell lines (Supplementary Data **7**)  Supplementary Data 7
Genes (529): ABCF1, ACAT1, ACIN1, ACSL3, ACTA1, ACTB, ACTBL2, ACTN1, ACTN3, ACTN4, ACTR3, ADAR, AHNAK, AKAP8, ALDOA, ALDOC, ALYREF, AMOTL2, ANXA1, ANXA2, ARGLU1, ARID3B, ATAD3A, ATAD3B, ATIC, ATP1A1, ATP5F1A, ATP5F1B, ATP5F1C, ATP5PO, ATXN2, ATXN2L, BANF1, BCLAF1, BRIX1, C1QBP, C1orf35, CALR, CAP1, CAPRIN1, CAPZA1, CAPZB, CASC3, CBX3, CBX5, CCT2, CCT4, CCT6A, CDC37, CDC5L, CENPV, CFL1, CGN, CGNL1, CHAF1B, CHD1, CHD4, CHD7, CHERP, CHLSN, CKAP4, CLIC1, CLTC, COL11A1, CREB1, CRIP2, CRYAB, CRYBG1, CSPG4, CT45A6, CTBP2, CTNNA1, CTNNB1, CTNND1, CTTN, CUX1, DAZAP1, DBN1, DCX, DDX1, DDX17, DDX18, DDX21, DDX27, DDX28, DDX3Y, DDX41, DDX5, DDX56, DDX6, DECR1, DHX15, DHX30, DHX9, DIMT1, DNAJA3, DNAJB11, DNAJC9, DPYSL2, DYNLL1, EBNA1BP2, EDC4, EEF1A1, EEF1D, EEF1G, EEF2, EFHD1, EFHD2, EIF2S1, EIF2S2, EIF2S3, EIF4A1, EIF4A3, EIF4G1, EIF6, ELAVL1, ELOA, EMD, ENO1, EPB41, EPB41L3, EPB41L5, ERH, EWSR1, FAM120A, FARP1, FASN, FAU, FBL, FLII, FLNA, FMR1, FTSJ3, FUBP3, FUS, FXR1, FXR2, G3BP1, G3BP2, GAPDH, GATA3, GATAD2B, GJA1, GNL3, GRHL2, GRN, GSTP1, H1-0, H1-10, H1-3, H1-5, H2AC20, H2AZ2, H2BC18, H3-3A, H4C1, HADHA, HADHB, HDAC1, HDAC2, HDGF, HELZ, HMGA1, HMGA2, HMGN1, HNRNPA0, HNRNPA1, HNRNPA2B1, HNRNPA3, HNRNPAB, HNRNPC, HNRNPD, HNRNPDL, HNRNPF, HNRNPH1, HNRNPH3, HNRNPK, HNRNPL, HNRNPM, HNRNPR, HNRNPU, HNRNPUL1, HNRNPUL2, HSD17B10, HSP90AA1, HSP90AB1, HSP90B1, HSPA1B, HSPA5, HSPA8, HSPA9, HSPB1, HSPD1, IGF2BP1, IGF2BP2, IGF2BP3, IGFBP5, ILF2, ILF3, IMMT, IMPDH2, INA, JUP, KHDRBS1, KHSRP, KIF23, KPNA2, LACTB, LARP1, LDHA, LDHB, LEMD3, LIG3, LIMA1, LIN28A, LMNA, LMNB1, LMNB2, LRPPRC, LRRC47, LRRC59, LRRFIP2, LSM12, LSM14B, LUC7L, LUC7L2, LUC7L3, LUZP1, LYAR, MACROH2A1, MACROH2A2, MAGEA4, MAP1B, MAP2, MAP6, MARCKSL1, MATR3, MDC1, MKI67, MOV10, MPRIP, MRPL22, MTA1, MTA2, MTAP, MTDH, MVP, MYH10, MYH14, MYH9, MYL12B, MYL6, MYL9, MYO18A, MYO1C, MYO1D, NAP1L1, NASP, NAT10, NEFL, NEFM, NES, NFAT5, NFIC, NKAP, NKAPD1, NOL12, NONO, NOP16, NOP2, NOP56, NOP58, NPM1, NSUN2, NUCLEOLIN, NUDT21, NUFIP2, NUMA1, NVL, P4HB, PA2G4, PABPC1, PABPC4, PABPN1, PAGE5, PARK7, PARP1, PAWR, PCBP2, PCNA, PDCD11, PDIA3, PDIA4, PDLIM7, PFN1, PGAM5, PGK1, PHB2, PHF6, PHGDH, PKM, PLCD3, PLRG1, PNN, POLDIP3, PPIA, PPP1R12A, PPP1R18, PPP1R9B, PRDX1, PRDX6, PRKRA, PRP4K, PRPF19, PRPF8, PRPH, PRRC2A, PRRC2C, PRSS1, PSIP1, PSPC1, PTBP1, PTBP3, PTEN, PUF60, RACGAP1, RAI14, RALY, RARS1, RBBP6, RBM10, RBM14, RBM15, RBM17, RBM25, RBM28, RBM39, RBM4, RBM8A, RBMX, RCC2, RCN2, RFC1, RFC4, RP9, RPL10, RPL10A, RPL11, RPL12, RPL13, RPL13A, RPL14, RPL15, RPL17, RPL18, RPL18A, RPL19, RPL21, RPL22, RPL23, RPL23A, RPL24, RPL26, RPL27, RPL27A, RPL28, RPL3, RPL31, RPL34, RPL35, RPL36, RPL37A, RPL38, RPL4, RPL5, RPL6, RPL7, RPL7A, RPL8, RPL9, RPLP0, RPLP2, RPS10, RPS11, RPS12, RPS13, RPS14, RPS15, RPS15A, RPS16, RPS17, RPS18, RPS19, RPS2, RPS20, RPS23, RPS24, RPS25, RPS26, RPS27A, RPS28, RPS3, RPS3A, RPS4X, RPS5, RPS6, RPS7, RPS8, RPS9, RPSA, RRBP1, RRP1B, RSF1, RTCB, RTN4, RTRAF, RUVBL1, SAFB, SATB1, SEPTIN2, SERBP1, SERPINH1, SET, SF1, SF3A3, SF3B1, SF3B2, SF3B3, SFPQ, SHROOM3, SLC25A6, SLX9, SMARCA5, SMC3, SNCG, SND1, SNRNP200, SNRNP70, SNRPA, SNU13, SNW1, SON, SORBS2, SPATS2, SPECC1L, SPTAN1, SPTBN1, SPTBN2, SRP14, SRRM1, SRRM2, SRSF1, SRSF10, SRSF11, SRSF2, SRSF3, SRSF6, SRSF7, SRSF9, SSH1, SSRP1, STAU1, STAU2, STOML2, SUGP2, SUPT16H, SVIL, SYNCRIP, SYNPO, TAF15, TAF2, TAGLN2, TBC1D10B, TCOF1, TFAM, TFCP2, TFE3, TFG, TFRC, THRAP3, TJP1, TLN1, TMOD3, TMPO, TNRC6A, TNRC6B, TOP1, TOP2A, TOP2B, TPI1, TPM1, TPM4, TRA2B, TRIM24, TRIM28, TRPS1, TSLIG3A, TSR1, TUBB, TUBB3, TUFM, U2SURP, UACA, UBA1, UBAP2L, UBP1, UBTF, UCHL1, UPF1, USP10, VCP, VRK1, XRCC1, XRCC5, XRCC6, YAP1, YBX1, YBX3, YLPM1, YTHDF2, YTHDF3, YWHAB, YWHAE, YWHAG, YWHAQ, YWHAZ, ZC3HAV1, ZCCHC17, ZNF593

Column: 41467_2021_22648_MOESM9_ESM.xlsx-PTENvsIgG_GPiN-PreyGene
Caption: interaction partners of the four bait proteins in the four cell lines (Supplementary Data **7**)  Supplementary Data 7
Genes (408): ACAT1, ACSL3, ACTA1, ACTB, ACTBL2, ACTN3, ACTN4, ACTR3, ADAR, AHNAK, ALDOA, ALDOC, ALYREF, ANXA1, ANXA2, ARGLU1, ATAD3A, ATAD3B, ATP1A1, ATP5F1A, ATP5F1B, ATP5F1C, ATP5PO, ATXN2, ATXN2L, BANF1, BASP1, BCLAF1, BRIX1, C1QBP, C1orf35, CALR, CAPRIN1, CAPZA1, CAPZB, CASC3, CBX3, CBX5, CCT2, CCT4, CDC5L, CENPV, CFL1, CGN, CGNL1, CHD1, CHD4, CHD7, CKAP4, CLIC1, CLTC, COL11A1, CRIP2, CRYBG1, CSPG4, CT45A6, CTBP2, CTNNA1, CTNNB1, CTNND1, DBN1, DCX, DDX1, DDX17, DDX21, DDX3Y, DDX41, DDX5, DDX56, DDX6, DECR1, DHX15, DHX30, DHX9, DNAJB11, DPYSL2, DPYSL3, DYNLL1, EDC4, EEF1A1, EEF1D, EEF1G, EFHD1, EIF2S1, EIF2S2, EIF2S3, EIF4A1, EIF4A3, ELAVL1, ELOA, EMD, ENO1, EPB41, EPB41L3, EPB41L5, ERH, EWSR1, FARP1, FASN, FAU, FLII, FLNA, FMR1, FTSJ3, FUBP3, FXR1, G3BP1, G3BP2, GAP43, GAPDH, GNAO1, GNL3, GRHL2, GRN, GSTP1, H1-0, H1-10, H1-3, H1-5, H2AZ2, H2BC18, H3-3A, H4C1, HDAC2, HMGA1, HMGA2, HNRNPA0, HNRNPA1, HNRNPA2B1, HNRNPA3, HNRNPC, HNRNPD, HNRNPDL, HNRNPH1, HNRNPK, HNRNPL, HNRNPM, HNRNPU, HNRNPUL1, HNRNPUL2, HSD17B10, HSP90AA1, HSP90AB1, HSP90B1, HSPA1B, HSPA5, HSPA8, HSPA9, HSPB1, HSPD1, IDH2, IGF2BP1, IGF2BP2, IGF2BP3, IGFBP5, ILF3, INA, JUP, KHDRBS1, KHSRP, KIF23, LACTB, LARP1, LDHB, LIG3, LIMA1, LMNA, LMNB1, LMNB2, LRRC59, LRRFIP2, LUC7L, LUC7L2, LUZP1, MACROH2A1, MACROH2A2, MAP1B, MAP2, MAP6, MAP7, MARCKS, MARCKSL1, MATR3, MDC1, MGP, MOV10, MPRIP, MRPL22, MTA1, MTA2, MVP, MYH10, MYH14, MYH9, MYL12B, MYL6, MYO18A, MYO1C, MYO1D, NAP1L1, NASP, NAT10, NEFL, NEFM, NES, NKAP, NKAPD1, NOL12, NONO, NOP16, NOP2, NOP58, NPM1, NUCLEOLIN, NUFIP2, NUMA1, NVL, P4HB, PA2G4, PABPC1, PARK7, PARP1, PAWR, PCBP2, PDCD11, PDIA3, PDIA4, PDLIM7, PFN1, PGAM5, PGK1, PHB2, PHF6, PKM, PLCD3, PNN, PPIA, PPP1R12A, PPP1R18, PRDX1, PRDX6, PRKRA, PRP4K, PRPF19, PRPF8, PRPH, PRRC2A, PRRC2C, PRSS1, PSIP1, PSPC1, PTBP1, PTEN, PUF60, RBBP6, RBM10, RBM14, RBM25, RBM28, RBM39, RBM8A, RBMX, RCN2, RP9, RPL10, RPL10A, RPL11, RPL13, RPL13A, RPL15, RPL17, RPL18, RPL19, RPL21, RPL22, RPL23, RPL23A, RPL24, RPL26, RPL27, RPL27A, RPL28, RPL3, RPL31, RPL34, RPL35, RPL37A, RPL38, RPL4, RPL6, RPL7, RPL7A, RPL8, RPL9, RPLP0, RPLP2, RPS10, RPS11, RPS13, RPS14, RPS15, RPS15A, RPS16, RPS17, RPS18, RPS19, RPS2, RPS20, RPS23, RPS24, RPS25, RPS26, RPS27A, RPS28, RPS3, RPS3A, RPS4X, RPS5, RPS6, RPS7, RPS8, RPS9, RPSA, RSF1, RTCB, RTN4, RUVBL1, SAFB, SATB1, SEPTIN2, SERPINH1, SET, SF3A3, SF3B1, SF3B2, SF3B3, SFPQ, SLC25A6, SLX9, SMARCA5, SMC3, SNCG, SND1, SNRNP70, SNRPA, SNU13, SON, SPECC1L, SPTAN1, SPTBN1, SRP14, SRRM1, SRRM2, SRSF1, SRSF11, SRSF2, SRSF3, SRSF7, SSH1, SSRP1, STAU1, SUGP2, SUPT16H, SYNCRIP, TAF15, TAF2, TBC1D10B, TCOF1, TFAM, TFG, TFRC, THRAP3, TJP1, TLN1, TMOD3, TMPO, TOP1, TOP2A, TOP2B, TPI1, TPM1, TPT1, TRA2B, TRIM24, TRPS1, TSR1, TUBB, TUBB3, TUBB4A, TUFM, UACA, UBA1, UBAP2L, UBP1, UBTF, UCHL1, UPF1, USP10, VCP, XRCC6, YBX3, YWHAB, YWHAE, YWHAG, YWHAQ, YWHAZ, ZCCHC17, ZNF593

Column: 41467_2021_22648_MOESM9_ESM.xlsx-PTENvsIgG_T47D-PreyGene
Caption: interaction partners of the four bait proteins in the four cell lines (Supplementary Data **7**)  Supplementary Data 7
Genes (545): ABCF1, ACAT1, ACIN1, ACSL3, ACTA1, ACTB, ACTBL2, ACTN1, ACTN3, ACTN4, ACTR3, ADAR, AGR2, AHNAK, AKAP8, ALDH18A1, ALDH1A3, ALDOA, ALDOC, ALYREF, AMOTL2, ANXA1, ANXA2, AP2A1, AP2B1, ARGLU1, ARID3B, ATAD3A, ATAD3B, ATIC, ATP1A1, ATP5F1A, ATP5F1B, ATP5F1C, ATP5PO, ATRX, ATXN2, ATXN2L, BANF1, BCLAF1, BRIX1, C1QBP, C1orf35, CALR, CAP1, CAPRIN1, CAPZA1, CAPZB, CASC3, CBX3, CBX5, CCT2, CCT4, CCT5, CCT6A, CDC37, CDC5L, CFL1, CGN, CGNL1, CHAF1B, CHD1, CHD4, CHD7, CKAP4, CLIC1, CLTC, CNOT12, COL11A1, CREB1, CRIP2, CRYAB, CRYBG1, CSPG4, CT45A6, CTBP2, CTNNA1, CTNNB1, CTNND1, CTTN, CUX1, DAZAP1, DBN1, DBT, DCX, DDX1, DDX17, DDX18, DDX21, DDX27, DDX28, DDX3Y, DDX41, DDX5, DDX56, DDX6, DECR1, DHX15, DHX30, DHX9, DNAJA3, DNAJB11, DNAJC9, DPYSL2, DPYSL3, DSG2, DYNLL1, EBNA1BP2, EDC4, EEF1A1, EEF1D, EEF1G, EEF2, EFHD1, EFHD2, EFTUD2, EIF2S1, EIF2S2, EIF2S3, EIF4A1, EIF4A3, EIF4G1, EIF6, ELAVL1, ELOA, EMD, ENO1, EPB41, EPB41L3, EPB41L5, ERH, EWSR1, FAM120A, FARP1, FASN, FAU, FBL, FEN1, FLII, FLNA, FMR1, FTSJ3, FUBP1, FUBP3, FUS, FXR1, FXR2, G3BP1, G3BP2, GANAB, GAP43, GAPDH, GATA3, GATAD2B, GJA1, GNAO1, GNL3, GRHL2, GRN, GSTP1, GTPBP4, H1-0, H1-10, H1-3, H1-5, H2AC20, H2AZ2, H2BC18, H3-3A, H4C1, HADHA, HADHB, HDAC1, HDAC2, HDGF, HMGA1, HMGA2, HMGN1, HNRNPA0, HNRNPA1, HNRNPA2B1, HNRNPA3, HNRNPAB, HNRNPC, HNRNPD, HNRNPDL, HNRNPF, HNRNPH1, HNRNPH2, HNRNPH3, HNRNPK, HNRNPL, HNRNPM, HNRNPR, HNRNPU, HNRNPUL1, HNRNPUL2, HSD17B10, HSP90AA1, HSP90AB1, HSP90B1, HSPA1B, HSPA4, HSPA5, HSPA8, HSPA9, HSPB1, HSPD1, IDH2, IGF2BP1, IGF2BP3, IGFBP5, ILF2, ILF3, IMMT, IMPDH2, INA, JUP, KHDRBS1, KHSRP, KIF23, KPNA2, LACTB, LARP1, LDHA, LEMD2, LEMD3, LIG3, LIMA1, LMNA, LMNB1, LMNB2, LMO7, LRPPRC, LRRC47, LRRC59, LRRFIP2, LSM12, LSM14B, LUC7L, LUC7L2, LUC7L3, LUZP1, LYAR, MACROH2A1, MACROH2A2, MAP1B, MAP2, MARCKSL1, MATR3, MDC1, MGP, MKI67, MOV10, MPRIP, MRPL22, MTA1, MTA2, MTDH, MYH10, MYH14, MYH9, MYL12B, MYL6, MYL9, MYO18A, MYO1C, MYO1D, MYO6, NAP1L1, NAT10, NEFL, NEFM, NES, NFIC, NKAP, NKAPD1, NOL12, NONO, NOP16, NOP2, NOP56, NOP58, NPM1, NSFL1C, NUCLEOLIN, NUDT21, NUFIP2, NUMA1, NVL, P4HB, PA2G4, PABPC1, PABPC4, PABPN1, PAGE5, PARK7, PARP1, PAWR, PCBP2, PCNA, PDCD11, PDIA3, PDIA4, PDLIM7, PFN1, PGAM5, PGK1, PHB2, PHF6, PHGDH, PKM, PLCD3, PLOD3, PLRG1, PNN, POLDIP3, PPIA, PPP1R12A, PPP1R18, PPP1R9B, PRDX1, PRDX6, PRKRA, PRP4K, PRPF19, PRPF40A, PRPF8, PRPH, PRRC2A, PRRC2C, PRSS1, PSIP1, PSPC1, PTBP1, PTBP3, PTEN, PUF60, PURB, RACGAP1, RAD23B, RAI14, RALY, RARS1, RBBP6, RBM10, RBM14, RBM15, RBM17, RBM25, RBM28, RBM39, RBM4, RBM8A, RBMX, RCC2, RCN2, RFC4, RP9, RPL10, RPL10A, RPL11, RPL12, RPL13, RPL13A, RPL14, RPL15, RPL17, RPL18, RPL18A, RPL19, RPL21, RPL22, RPL23, RPL23A, RPL24, RPL26, RPL27, RPL27A, RPL28, RPL3, RPL31, RPL34, RPL35, RPL36, RPL37A, RPL38, RPL4, RPL5, RPL6, RPL7, RPL7A, RPL8, RPL9, RPLP0, RPLP2, RPN1, RPS10, RPS11, RPS13, RPS14, RPS15, RPS15A, RPS16, RPS17, RPS18, RPS19, RPS2, RPS20, RPS23, RPS24, RPS25, RPS26, RPS27A, RPS28, RPS3, RPS3A, RPS4X, RPS5, RPS6, RPS7, RPS8, RPS9, RPSA, RRBP1, RREB1, RSF1, RTCB, RTN4, RTRAF, RUVBL1, SACK1H, SAFB, SATB1, SEC16A, SEPTIN2, SERBP1, SERPINH1, SET, SF1, SF3A3, SF3B1, SF3B2, SF3B3, SFPQ, SLC25A6, SLX9, SMARCA5, SMC3, SND1, SNRNP200, SNRNP70, SNRPA, SNU13, SON, SPATS2, SPECC1L, SPTAN1, SPTBN1, SPTBN2, SRP14, SRRM1, SRRM2, SRSF1, SRSF10, SRSF11, SRSF2, SRSF3, SRSF6, SRSF7, SRSF9, SSH1, SSRP1, STAU1, STAU2, STIP1, STOML2, SUGP2, SUN2, SUPT16H, SYNCRIP, SYNPO, TAF15, TAF2, TAGLN2, TBC1D10B, TCOF1, TFAM, TFCP2, TFE3, TFG, TFRC, THRAP3, TJP1, TLN1, TMA16, TMOD3, TMPO, TNRC6B, TOP1, TOP2A, TOP2B, TPI1, TPM1, TPM4, TPT1, TRA2B, TRIM21, TRIM24, TRIM28, TRPS1, TSLIG3A, TSR1, TUBB, TUBB3, TUBB4A, TUFM, U2SURP, UACA, UBA1, UBAP2L, UBP1, UBTF, UCHL1, UPF1, USP10, VCP, VRK1, XRCC1, XRCC5, XRCC6, YAP1, YBX1, YBX3, YLPM1, YTHDF2, YTHDF3, YWHAB, YWHAE, YWHAG, YWHAQ, YWHAZ, ZC3HAV1, ZCCHC17, ZNF593

Column: 41467_2021_22648_MOESM9_ESM.xlsx-TDP-43vsIgG_A375-PreyGene
Caption: interaction partners of the four bait proteins in the four cell lines (Supplementary Data **7**)  Supplementary Data 7
Genes (346): ABCF1, ACTB, ACTBL2, AGAP1, AGAP3, AKAP9, ALYREF, ANXA1, ANXA2, ARGLU1, ATAD3A, ATP5F1A, ATP5F1B, ATP5PO, ATXN2, ATXN2L, BAIAP2, BASP1, BCLAF1, C1orf35, CAMKV, CAPRIN1, CAPZA1, CAPZB, CAV1, CENPV, CEP170, CFL1, CGN, CGNL1, CKAP4, COL11A1, CRIP2, CT45A6, CTIF, DBN1, DDX1, DDX17, DDX3X, DDX41, DDX5, DDX56, DDX6, DECR1, DHX15, DHX30, DHX9, DNAJC13, DPYSL2, DPYSL3, EEF1A1, EFTUD2, EIF4A1, EIF4A3, EIF4G1, ELAVL1, ELAVL2, ELAVL3, ELAVL4, EMD, ENO1, EPB41L3, EPB41L5, EWSR1, FAM120A, FAM120C, FARP1, FAU, FLII, FLNA, FMR1, FTSJ3, FUBP3, FUS, FXR1, FXR2, G3BP1, G3BP2, GAP43, GAPDH, H1-0, H1-10, H1-3, H1-5, H2AZ2, H2BC21, H3-3A, H4C1, HADHA, HMGA1, HMGA2, HNRNPA0, HNRNPA1, HNRNPA2B1, HNRNPA3, HNRNPAB, HNRNPC, HNRNPD, HNRNPDL, HNRNPF, HNRNPH1, HNRNPH2, HNRNPH3, HNRNPK, HNRNPL, HNRNPM, HNRNPR, HNRNPU, HNRNPUL1, HSP90AB1, HSPA5, HSPA8, HSPA9, HSPD1, IGF2BP1, IGF2BP2, IGF2BP3, ILF2, ILF3, IMMT, INA, INPP5F, ITPRID2, KHDRBS1, KHSRP, KIF21B, LACTB, LARP1, LEMD2, LIG3, LIMA1, LMNA, LMNB1, LRRC59, LRRFIP2, LSM12, LUC7L2, LUZP1, LYAR, MACROH2A1, MAGOH, MAP1B, MAP2, MAP6, MARCKS, MARCKSL1, MARK3, MATR3, MOV10, MPRIP, MSI2, MTDH, MYEF2, MYH10, MYH14, MYH9, MYL12B, MYL6, MYL6B, MYO18A, MYO1C, MYO1D, MYO5A, NCBP1, NEFL, NEFM, NES, NKAP, NKAPD1, NONO, NOP16, NOP56, NPM1, NUCLEOLIN, NUFIP2, NVL, PABPC1, PABPC4, PABPN1, PARP1, PAWR, PCBP2, PCLO, PDE4DIP, PGAM5, PHF6, PKM, PLCD3, POLDIP3, PPP1CB, PPP1R12A, PPP1R18, PRP4K, PRPF19, PRPF8, PRPH, PRRC2A, PRRC2C, PSPC1, PTBP1, PTBP3, PUF60, RAI14, RBM14, RBM39, RBMS1, RBMX, RP9, RPL10, RPL10A, RPL11, RPL12, RPL13, RPL14, RPL15, RPL17, RPL18, RPL19, RPL21, RPL22, RPL23, RPL23A, RPL24, RPL27, RPL27A, RPL28, RPL3, RPL35, RPL38, RPL4, RPL5, RPL6, RPL7, RPL7A, RPL8, RPL9, RPLP0, RPLP2, RPS10, RPS11, RPS13, RPS14, RPS15, RPS15A, RPS16, RPS17, RPS18, RPS19, RPS2, RPS20, RPS23, RPS24, RPS25, RPS26, RPS28, RPS3, RPS3A, RPS4X, RPS5, RPS6, RPS7, RPS8, RPS9, RPSA, RRBP1, RRP12, RTCB, RTRAF, SAFB, SATB1, SF3B1, SF3B2, SF3B3, SFPQ, SLC25A3, SLC25A6, SLX9, SNRNP70, SNRPA, SON, SPECC1L, SPTAN1, SPTBN1, SRRM1, SRRM2, SRSF1, SRSF3, SRSF7, SRSF9, SSH1, STAU2, SUN2, SUPT16H, SVIL, SYNCRIP, SYNM, TAF15, TAF2, TARDBP, TBC1D10B, TCOF1, TFAM, TFG, THRAP3, TJP1, TMA16, TMOD3, TMPO, TNRC6B, TOP1, TOP2A, TOP2B, TPM1, TPM2, TPM3, TPM4, TRIM28, TRPS1, TSLIG3A, TSR1, TUBA1C, TUBB, TUBB3, TUBB4A, TUFM, UACA, UBAP2L, UBTF, UCHL1, UPF1, USP10, VCP, VRK1, WTAP, XRCC1, XRCC6, YBX1, YBX3, YTHDF1, YTHDF2, YWHAG, YWHAQ, YWHAZ, ZC3H11A, ZCCHC17, ZNF593

Column: 41467_2021_22648_MOESM9_ESM.xlsx-TDP-43vsIgG_G401-PreyGene
Caption: interaction partners of the four bait proteins in the four cell lines (Supplementary Data **7**)  Supplementary Data 7
Genes (377): ABCF1, ACTB, ACTBL2, ACTN4, ADD1, AGAP1, AGAP3, AKAP8, AKAP9, ALYREF, ANXA1, ANXA2, ARGLU1, ARID3B, ATAD3A, ATP5F1A, ATP5F1B, ATP5PO, ATXN2, ATXN2L, BAIAP2, BCLAF1, C1orf35, CAMKV, CAPRIN1, CAPZA1, CAPZA2, CAPZB, CAV1, CDC5L, CENPV, CEP170, CFL1, CGN, CGNL1, CHLSN, CKAP4, COL11A1, CRIP2, CRYAB, CT45A6, CTIF, DAPK3, DBN1, DDX1, DDX17, DDX3X, DDX41, DDX5, DDX56, DDX6, DECR1, DHX15, DHX30, DHX9, DNAJC13, DPYSL2, DPYSL3, EEF1A1, EFHD1, EFHD2, EFTUD2, EIF2S1, EIF2S2, EIF4A1, EIF4A3, EIF4G1, ELAVL1, ELAVL2, ELAVL3, ELAVL4, EMD, ENO1, EPB41, EPB41L3, EPB41L5, EWSR1, FAM120A, FAM120C, FARP1, FAU, FLII, FLNA, FMNL2, FMR1, FTSJ3, FUBP3, FUS, FXR1, FXR2, G3BP1, G3BP2, GAP43, GAPDH, GDI1, GJA1, H1-0, H1-10, H1-3, H1-5, H2AC20, H2AZ2, H2BC21, H3-3A, H4C1, HADHA, HMGA1, HMGA2, HNRNPA0, HNRNPA1, HNRNPA2B1, HNRNPA3, HNRNPAB, HNRNPC, HNRNPD, HNRNPDL, HNRNPF, HNRNPH1, HNRNPH2, HNRNPH3, HNRNPK, HNRNPL, HNRNPM, HNRNPR, HNRNPU, HNRNPUL1, HSP90AB1, HSPA12A, HSPA5, HSPA8, HSPA9, HSPB1, HSPD1, IGF2BP1, IGF2BP2, IGF2BP3, IGFBP5, ILF2, ILF3, INA, INPP5F, KHDRBS1, KHSRP, KIF21B, KIF2A, LACTB, LARP1, LEMD2, LIG3, LIMA1, LMNA, LMNB1, LRRC59, LRRFIP2, LSM12, LSM14B, LUC7L2, LUZP1, LYAR, MACROH2A1, MAGOH, MAP1B, MAP2, MAP6, MARCKS, MARCKSL1, MARK3, MATR3, MGP, MOV10, MPRIP, MSI2, MTDH, MYEF2, MYH10, MYH14, MYH9, MYL12B, MYL6, MYL6B, MYO18A, MYO1C, MYO1D, MYO5A, NCBP1, NECAB2, NEFL, NEFM, NES, NEXN, NKAP, NONO, NOP16, NOP56, NPM1, NUCLEOLIN, NUFIP2, NVL, PABPC1, PABPC4, PABPN1, PARP1, PAWR, PCBP2, PCLO, PDE4DIP, PGAM5, PHF6, PKM, PLCD3, POLDIP3, PPP1CB, PPP1R12A, PPP1R18, PPP1R9B, PRKRA, PRP4K, PRPF19, PRPF8, PRPH, PRRC2A, PRRC2C, PSPC1, PTBP1, PTBP3, PUF60, RAI14, RAPGEF4, RBBP6, RBM14, RBM39, RBMS1, RBMX, RP9, RPA1, RPL10, RPL10A, RPL11, RPL12, RPL13, RPL14, RPL15, RPL17, RPL18, RPL19, RPL21, RPL22, RPL23, RPL23A, RPL24, RPL27, RPL27A, RPL28, RPL3, RPL35, RPL38, RPL4, RPL5, RPL6, RPL7, RPL7A, RPL8, RPL9, RPLP0, RPLP2, RPS10, RPS11, RPS13, RPS14, RPS15, RPS15A, RPS16, RPS17, RPS18, RPS19, RPS2, RPS20, RPS23, RPS24, RPS25, RPS26, RPS28, RPS3, RPS3A, RPS4X, RPS5, RPS6, RPS7, RPS8, RPS9, RPSA, RRBP1, RRP12, RTCB, RTRAF, SAFB, SATB1, SF3B1, SF3B2, SF3B3, SFPQ, SLC25A3, SLC25A6, SLX9, SNRNP70, SNRPA, SON, SPECC1L, SPTAN1, SPTBN1, SRP14, SRRM1, SRRM2, SRSF1, SRSF3, SRSF7, SRSF9, SSH1, STAU2, SUN2, SUPT16H, SVIL, SYNCRIP, SYT1, SYT2, SYT7, TAF15, TAF2, TARDBP, TBC1D10B, TCOF1, TFAM, TFG, THRAP3, TJP1, TMA16, TMOD3, TMPO, TNRC6B, TOP1, TOP2A, TOP2B, TPM1, TPM2, TPM3, TPM4, TRIM28, TRPS1, TSLIG3A, TSR1, TUBA1C, TUBB, TUBB3, TUBB4A, TUFM, UACA, UBAP2L, UBTF, UCHL1, UPF1, VCP, VRK1, WTAP, XRCC1, XRCC6, YBX1, YBX3, YLPM1, YTHDF1, YTHDF2, YWHAG, YWHAQ, YWHAZ, ZC2HC1A, ZC3H11A, ZCCHC17, ZNF593

Column: 41467_2021_22648_MOESM9_ESM.xlsx-TDP-43vsIgG_GPiN-PreyGene
Caption: interaction partners of the four bait proteins in the four cell lines (Supplementary Data **7**)  Supplementary Data 7
Genes (356): ABCF1, ACTB, ACTBL2, ACTN4, ADD1, AGAP1, AGAP3, AKAP9, ALYREF, ANK2, ANXA1, ANXA2, ARGLU1, ARID3B, ATAD3A, ATP1A1, ATP5F1A, ATP5F1B, ATP5F1C, ATP5PO, ATXN2, ATXN2L, BAIAP2, BASP1, BCLAF1, BSN, C1orf35, CAMKV, CAPRIN1, CAPZA1, CAPZB, CAV1, CDC5L, CENPV, CEP170, CFL1, CGNL1, CKAP4, CKB, CMAS, COL11A1, CRMP1, CT45A6, CTIF, DBN1, DDX1, DDX17, DDX3X, DDX41, DDX5, DDX56, DDX6, DECR1, DHX15, DHX30, DHX9, DNAJC13, DPYSL2, DPYSL3, EEF1A1, EFHD1, EFHD2, EFTUD2, EIF2S1, EIF2S2, EIF4A3, EIF4G1, ELAVL1, ELAVL2, ELAVL3, ELAVL4, EMD, ENO1, EPB41, EPB41L3, EPB41L5, EWSR1, FAM120A, FAM120C, FARP1, FAU, FLII, FLNA, FMNL2, FMR1, FUBP3, FUS, FXR1, FXR2, G3BP1, G3BP2, GAP43, GAPDH, GATA3, GDI1, H1-0, H1-10, H1-3, H1-5, H2AC20, H2AZ2, H2BC21, H3-3A, H4C1, HADHA, HMGA2, HNRNPA0, HNRNPA1, HNRNPA2B1, HNRNPA3, HNRNPAB, HNRNPC, HNRNPD, HNRNPDL, HNRNPF, HNRNPH1, HNRNPH2, HNRNPH3, HNRNPK, HNRNPL, HNRNPM, HNRNPR, HNRNPU, HNRNPUL1, HP1BP3, HSP90AB1, HSPA12A, HSPA5, HSPA8, HSPA9, HSPB1, HSPD1, IGF2BP1, IGF2BP2, IGF2BP3, IGFBP5, ILF2, ILF3, INA, INPP5F, KHDRBS1, KIF21B, KIF2A, LACTB, LARP1, LEMD2, LIG3, LIMA1, LMNA, LMNB1, LRRC59, LRRFIP2, LSM12, LUC7L2, LUZP1, MACROH2A1, MAGOH, MAP1B, MAP2, MAP6, MARCKS, MARCKSL1, MARK1, MARK3, MATR3, MGP, MPRIP, MRPL22, MSI2, MTDH, MYEF2, MYH10, MYH14, MYH9, MYL12B, MYL6, MYO18A, MYO1C, MYO1D, MYO5A, NCBP1, NECAB2, NEFL, NEFM, NES, NKAP, NONO, NOP16, NOP56, NPM1, NUCLEOLIN, NUFIP2, PABPC1, PABPC4, PABPN1, PARP1, PAWR, PCBP2, PCLO, PDE4DIP, PGAM5, PHF6, PKM, PLCD3, POLDIP3, PPP1CB, PPP1R12A, PRKRA, PRP4K, PRPF19, PRPF8, PRPH, PRRC2A, PRRC2C, PSPC1, PTBP1, PTBP3, PUF60, RAI14, RAPGEF4, RBBP6, RBM14, RBM39, RBMS1, RBMX, RPL10, RPL10A, RPL11, RPL12, RPL13, RPL15, RPL17, RPL18, RPL19, RPL21, RPL22, RPL23, RPL23A, RPL24, RPL27, RPL27A, RPL28, RPL3, RPL35, RPL38, RPL4, RPL6, RPL7, RPL7A, RPL8, RPL9, RPLP0, RPLP2, RPS10, RPS11, RPS13, RPS14, RPS15, RPS15A, RPS16, RPS17, RPS18, RPS19, RPS2, RPS20, RPS23, RPS24, RPS25, RPS26, RPS3, RPS3A, RPS4X, RPS5, RPS6, RPS7, RPS8, RPS9, RPSA, RRBP1, RRP12, RTCB, RTRAF, SAFB, SATB1, SF3B1, SF3B2, SF3B3, SFPQ, SLC25A3, SLC25A6, SLX9, SNCG, SNRNP70, SNRPA, SON, SPECC1L, SPTAN1, SPTBN1, SRP14, SRRM1, SRRM2, SRSF1, SRSF3, SRSF7, SRSF9, SSH1, STAU2, SUPT16H, SVIL, SYNCRIP, SYT1, SYT2, SYT7, TAF15, TARDBP, TBC1D10B, TCOF1, TFAM, TFG, THRAP3, TJP1, TMA16, TMOD3, TMPO, TNRC6B, TOP1, TOP2A, TOP2B, TPM1, TPM3, TRIM28, TRPS1, TSLIG3A, TSR1, TUBA1C, TUBB, TUBB3, TUBB4A, TUFM, UACA, UBAP2L, UBTF, UCHL1, UPF1, VCP, VRK1, WTAP, XRCC6, YBX1, YTHDF2, YWHAG, YWHAQ, YWHAZ, ZC2HC1A, ZCCHC17, ZNF593

Column: 41467_2021_22648_MOESM9_ESM.xlsx-TDP-43vsIgG_T47D-PreyGene
Caption: interaction partners of the four bait proteins in the four cell lines (Supplementary Data **7**)  Supplementary Data 7
Genes (347): ABCF1, ACTB, ACTBL2, ACTN4, AGAP1, AGAP3, AKAP9, ALYREF, ANXA1, ANXA2, ARGLU1, ATAD3A, ATP1A1, ATP5F1A, ATP5F1B, ATP5PO, ATXN2, ATXN2L, BAIAP2, BASP1, BCLAF1, C1orf35, CAMKV, CAPRIN1, CAPZA1, CAPZB, CAV1, CEP170, CFL1, CGN, CGNL1, CKAP4, COL11A1, CRIP2, CT45A6, CTIF, DBN1, DDX1, DDX17, DDX3X, DDX41, DDX5, DDX56, DDX6, DHX15, DHX30, DHX9, DNAJC13, DPYSL2, EEF1A1, EFHD1, EFHD2, EFTUD2, EIF2S1, EIF4A1, EIF4A3, EIF4G1, ELAVL1, ELAVL2, ELAVL3, EMD, ENO1, EPB41, EPB41L3, EPB41L5, EWSR1, FAM120A, FAM120C, FARP1, FAU, FLII, FLNA, FMR1, FTSJ3, FUBP3, FUS, FXR1, FXR2, G3BP1, G3BP2, GAP43, GAPDH, GATA3, H1-0, H1-10, H1-3, H1-5, H2AC20, H2AZ2, H2BC21, H3-3A, H4C1, HADHA, HMGA1, HNRNPA0, HNRNPA1, HNRNPA2B1, HNRNPA3, HNRNPAB, HNRNPC, HNRNPD, HNRNPDL, HNRNPF, HNRNPH1, HNRNPH2, HNRNPH3, HNRNPK, HNRNPL, HNRNPM, HNRNPR, HNRNPU, HNRNPUL1, HSP90AB1, HSPA12A, HSPA5, HSPA8, HSPA9, HSPB1, HSPD1, IGF2BP1, IGF2BP2, IGF2BP3, ILF2, ILF3, INA, INPP5F, KHDRBS1, KHSRP, KIF21B, LACTB, LARP1, LEMD2, LIG3, LIMA1, LMNA, LMNB1, LRRC59, LRRFIP2, LSM12, LSM14B, LUC7L2, LUZP1, LYAR, MACROH2A1, MAGED2, MAGOH, MAP1B, MAP2, MAP6, MARCKSL1, MATR3, MGP, MOV10, MPRIP, MSI2, MTDH, MYH10, MYH14, MYH9, MYL12B, MYL6, MYL6B, MYO18A, MYO1C, MYO1D, MYO5A, NCBP1, NEFL, NEFM, NES, NKAP, NKAPD1, NONO, NOP16, NOP56, NPM1, NUCLEOLIN, NUFIP2, NVL, PABPC1, PABPC4, PABPN1, PARP1, PAWR, PCBP2, PCLO, PDE4DIP, PGAM5, PHF6, PKM, PLCD3, POLDIP3, PPP1CB, PPP1R12A, PPP1R18, PPP1R9B, PRP4K, PRPF19, PRPF8, PRPH, PRRC2A, PRRC2C, PSPC1, PTBP1, PTBP3, PUF60, RAI14, RBM14, RBM39, RBMS1, RBMX, RP9, RPA1, RPL10, RPL10A, RPL11, RPL12, RPL13, RPL14, RPL15, RPL17, RPL18, RPL19, RPL21, RPL22, RPL23, RPL23A, RPL24, RPL27, RPL27A, RPL28, RPL3, RPL35, RPL38, RPL4, RPL5, RPL6, RPL7, RPL7A, RPL8, RPL9, RPLP0, RPLP2, RPS10, RPS11, RPS13, RPS14, RPS15, RPS15A, RPS16, RPS17, RPS18, RPS19, RPS2, RPS20, RPS23, RPS24, RPS25, RPS26, RPS28, RPS3, RPS3A, RPS4X, RPS5, RPS6, RPS7, RPS8, RPS9, RPSA, RRBP1, RRP12, RTCB, RTRAF, SAFB, SATB1, SF3B1, SF3B2, SF3B3, SFPQ, SLC25A3, SLC25A6, SLX9, SNRPA, SON, SPECC1L, SPTAN1, SRP14, SRRM1, SRRM2, SRSF1, SRSF3, SRSF7, SRSF9, SSH1, STAU2, SUN2, SUPT16H, SVIL, SYNCRIP, TAF15, TAF2, TARDBP, TBC1D10B, TCOF1, TFAM, TFG, THRAP3, TJP1, TMA16, TMOD3, TMPO, TNRC6B, TOP1, TOP2A, TOP2B, TPM1, TPM2, TPM3, TRIM28, TRPS1, TSLIG3A, TSR1, TUBA1C, TUBB, TUBB3, TUBB4A, TUFM, UACA, UBAP2L, UBTF, UCHL1, UPF1, USP10, VCP, VRK1, WTAP, XRCC1, XRCC6, YBX1, YBX3, YTHDF1, YTHDF2, YWHAQ, YWHAZ, ZC2HC1A, ZCCHC17, ZNF593
